Gene lists read by software from the paper's tables and supplementary files (Rummagene). Names were converted to human gene symbols, whatever the organism studied; row order is not kept.

Genes (175): ABHD17A, ADAM15, AOC2, AP1G1, AP1G2, ASCC2, ATG2A, ATOSA, BDH2, BSCL2, BTAF1, BTN2A2, CASP8, CCHCR1, CCNL2, CD163L1, CDC42SE1, CDK11A, CDK16, CDK20, CDK5RAP3, CDKN2AIP, CENATAC, CEP170, CHTF18, CNOT1, COX4I1, COX7A2, CSTF1, CTIF, CWC25, DCXR, DDX55, DDX56, DGLUCY, DHPS, DLST, ENTPD4, EOLA2, ESAM, ETF1, EXOSC1, EXOSC10, EZH2, FADS3, FANCA, FAR1, FCF1, FIGNL1, FNTA, FPGS, FZR1, GMPR2, GOLGB1, GUK1, HAUS1, HM13, HMBS, HMGN2, HSCB, IL4I1, ILKAP, IMMP1L, IRF3, KLHL17, LAIR1, LIG1, MAP3K3, MAP4K4, MAPK12, MATR3, MCM4, MCM8, MDK, METTL26, MIGA2, MKNK1, MPI, MRNIP, MRPL21, MRPL52, MRRF, MSTO1, MTO1, MTRR, NKAPD1, NOL8, NPEPPS, NRM, NSD3, NT5C3B, NT5M, NUDT16L1, OTULIN, PAK4, PAN2, PARD3, PARL, PASK, PCM1, PEX5, PGAP2, PHYHD1, PIGA, PIGG, PLD2, PLEKHB2, POLR2J3, PPIA, PPIH, PPP6R3, PRMT7, R3HDM1, RABGGTB, RABL2B, RAD51AP1, RAD52, RBM3, RNF13, RNF146, RPL13A, RPL17, RPL3, RPL7L1, RPLP0, RPP25L, RPS12, RPS15A, RPS19, RPS3A, SERF2, SETD2, SLC26A6, SLC39A11, SLC4A7, SLC50A1, SMG1, SNRNP70, SNRPN, SNX11, SRSF1, SSBP4, SSR3, STK16, TARBP2, TATDN1, TECPR1, TFRC, TMEM175, TMEM218, TMEM68, TOP3A, TRA2A, TRAPPC6B, TRMT2B, TSN, TUBG1, TXNRD2, UMPS, UNKL, UQCRH, USP48, VMO1, VRK3, WDR73, XBP1, YY1AP1, ZMYND8, ZNF266, ZNF3, ZNF544, ZNF621, ZNF652, ZNF740, ZNF821
Column: 41598_2019_39591_MOESM4_ESM.xlsx-dSpliceType_A5SS-symbol
Caption: Table S3

Genes (41): AASDH, ANKMY1, ANKRD36C, ATG13, ATG4B, BABAM2, BMAL1, C1orf159, DTNB, ELMOD3, EXOC7, FAS, FGGY, GIGYF2, GSDMB, HMGN1, HMOX2, LRRFIP2, METAP1, N4BP2L2, NBPF26, NDUFAF6, NF1, NUMA1, PDK1, RAD17, RAD51AP1, RBMS2, RELCH, RETREG3, RFX2, RPS6KC1, SFXN2, TBL1Y, TEX264, TRA2A, TXNRD1, UGP2, XAF1, ZNF185, ZNF559-ZNF177
Column: 41598_2019_39591_MOESM4_ESM.xlsx-dSpliceType_MXE-geneName; 41598_2019_39591_MOESM4_ESM.xlsx-dSpliceType_MXE-symbol; 41598_2019_39591_MOESM4_ESM.xlsx-dSpliceType_MXE-MXE
Caption: Table S3

Genes (318): ABCF3, ABHD16A, ACAA1, ACAD11, ACADVL, ACTB, ACTG1, AEBP1, AGER, ALDH16A1, AMBRA1, AMDHD2, ANAPC5, ANKLE1, ANKRD54, AP1G1, AP1G2, APEH, ARHGAP4, ARHGDIA, ARL16, ARPC3, ATAT1, ATF4, ATP6V0B, ATXN2L, AUP1, BBS2, BDH2, BRPF1, C1orf159, CAD, CALCOCO1, CCAR2, CDC42SE1, CDCA2, CDCA3, CDIPT, CDK10, CDK11A, CDK2, CDK5RAP3, CENPT, CHD4, CHTF18, CIAO1, CIRBP, CLN3, CLPP, CLPTM1L, CNBP, CNPPD1, CNTROB, COASY, COQ10A, CORO1A, CPNE1, CPSF1, CTPS1, CYBA, DALRD3, DCTN1, DCXR, DDX39A, DDX3Y, DDX41, DDX5, DDX51, DDX55, DECR2, DERL3, DGCR8, DGKA, DGKZ, DHRS13, DMAC2, DNAJC2, DNAJC4, DNASE1, DRG2, DSN1, DUS1L, DVL3, DXO, DYNLL1, E2F4, EDC4, EEF1D, EHMT2, EIF2B5, EIF4A1, EIF4G1, EIF4G2, EMD, EML3, EWSR1, FAM219B, FANCI, FASTK, FIBP, FLAD1, FLOT1, GALT, GFUS, GGA3, GMPPA, GNAS, GNPTG, GPAA1, GPS2, GRK2, GTF2H4, H2AZ1, H3-3B, HAX1, HDAC10, HDAC3, HDAC6, HERPUD2, HEXD, HGS, HIP1R, HLA-A, HMGN1, HMGN2, HNRNPC, HNRNPH1, HRAS, HSF4, IDH3B, IDH3G, IFRD2, IFT88, ILF2, ILK, IMP4, IMPDH2, INPPL1, INTS11, IRF7, JMJD7-PLA2G4B, JMJD8, KDM5C, KRTCAP2, KTN1, LAMP1, LRRC41, LZTR1, MAEA, MAN2A2, MARS1, MCAM, MCM3AP, MCM7, MCRIP2, MED23, MEN1, METTL17, METTL23, METTL2B, MICAL1, MIF4GD, MIIP, MITD1, MMS19, MOB2, MPPE1, MSTO1, MTA1, MTA2, MTO1, MTX1, MUS81, MUTYH, MYD88, MYO9B, NAA10, NAGK, NAPRT, NCAPG2, NDUFS3, NDUFV1, NELFCD, NEURL4, NFATC4, NGDN, NONO, NPHP4, NPIPB4, NSD1, ORC2, OS9, OST4, OXA1L, P2RX1, PAN2, PDCD2L, PGAP2, PHYHD1, PI4KA, PINK1, PITPNM1, PLEKHJ1, PML, PNKP, POLD1, POLM, POLR1C, POR, PPFIA4, PPP1CA, PPP4C, PREX1, PRPF31, PRR5, PSMC3IP, PSME2, PSRC1, PTTG1, QARS1, QTRT1, RALGDS, RBM3, RCCD1, REV1, RFNG, RHOT2, RMND5B, RNF213, RNH1, ROMO1, RPL10, RPL13, RPL13A, RPL3, RPL38, RPL4, RPL9, RPP21, RPRD1A, RPS18, RPS2, RPS21, RPS27A, RPS3, RPS6KB2, RPS7, RPS9, RSRC2, RUSC1, RUVBL2, SAT2, SCYL1, SEC14L1, SETMAR, SFT2D1, SGSM2, SIRT7, SKIC2, SLC25A3, SLC26A6, SLC5A6, SMARCC2, SNAP23, SPAG5, SSR4, ST3GAL1, STAT2, STAT6, STX4, STXBP2, SUN1, SUN2, TAF1C, TCF25, TCF3, TCF4, TCIRG1, TECR, THOC6, THOP1, TIMM17B, TJAP1, TMEM147, TMX2, TRA2A, TRABD, TRNAU1AP, TRPT1, TTC31, TTLL3, UBA52, UBE2T, UBXN1, UBXN4, UNC93B1, URM1, VARS1, VCP, VPS13B, VPS16, VPS28, VPS51, VPS52, WDR46, WDR55, WDR74, WHR1, XAB2, YWHAB, ZBED11, ZCCHC8, ZFAND1, ZFC3H1, ZFYVE19, ZNF317, ZNF598, ZWINT
Column: 41598_2019_39591_MOESM4_ESM.xlsx-dSpliceType_RI-geneName; 41598_2019_39591_MOESM4_ESM.xlsx-dSpliceType_RI-RI
Caption: Table S3

Genes (316): ABCF3, ABHD16A, ACAA1, ACAD11, ACADVL, ACTB, ACTG1, AEBP1, AGER, ALDH16A1, AMBRA1, AMDHD2, ANAPC5, ANKLE1, ANKRD54, AP1G1, AP1G2, APEH, ARHGAP4, ARHGDIA, ARL16, ARPC3, ATAT1, ATF4, ATP6V0B, ATXN2L, AUP1, BBS2, BDH2, BRPF1, C1orf159, CAD, CALCOCO1, CCAR2, CDC42SE1, CDCA2, CDCA3, CDIPT, CDK10, CDK11A, CDK2, CDK5RAP3, CENPT, CHD4, CHTF18, CIAO1, CIRBP, CLN3, CLPP, CLPTM1L, CNBP, CNPPD1, CNTROB, COASY, COQ10A, CORO1A, CPNE1, CPSF1, CTPS1, CYBA, DALRD3, DCTN1, DCXR, DDX39A, DDX3Y, DDX41, DDX5, DDX51, DDX55, DECR2, DERL3, DGCR8, DGKA, DGKZ, DHRS13, DMAC2, DNAJC2, DNAJC4, DNASE1, DRG2, DSN1, DUS1L, DVL3, DXO, DYNLL1, E2F4, EDC4, EEF1D, EHMT2, EIF2B5, EIF4A1, EIF4G1, EIF4G2, EMD, EML3, EWSR1, FAM219B, FANCI, FASTK, FIBP, FLAD1, FLOT1, GALT, GFUS, GGA3, GMPPA, GNAS, GNPTG, GPAA1, GPS2, GRK2, GTF2H4, H2AZ1, H3-3B, HAX1, HDAC10, HDAC3, HDAC6, HERPUD2, HEXD, HGS, HIP1R, HLA-A, HMGN1, HMGN2, HNRNPC, HNRNPH1, HRAS, HSF4, IDH3B, IDH3G, IFRD2, IFT88, ILF2, ILK, IMP4, IMPDH2, INPPL1, INTS11, IRF7, JMJD7-PLA2G4B, JMJD8, KDM5C, KRTCAP2, KTN1, LAMP1, LRRC41, LZTR1, MAEA, MAN2A2, MCAM, MCM3AP, MCM7, MCRIP2, MED23, MEN1, METTL17, METTL23, METTL2B, MICAL1, MIF4GD, MIIP, MITD1, MMS19, MOB2, MPPE1, MSTO1, MTA1, MTA2, MTO1, MTX1, MUS81, MUTYH, MYD88, MYO9B, NAA10, NAGK, NAPRT, NCAPG2, NDUFS3, NDUFV1, NELFCD, NEURL4, NFATC4, NGDN, NONO, NPHP4, NPIPB4, NSD1, ORC2, OS9, OST4, OXA1L, P2RX1, PAN2, PDCD2L, PGAP2, PHYHD1, PI4KA, PINK1, PITPNM1, PLEKHJ1, PML, PNKP, POLD1, POLM, POLR1C, POR, PPFIA4, PPP1CA, PPP4C, PREX1, PRPF31, PRR5, PSMC3IP, PSME2, PSRC1, PTTG1, QTRT1, RALGDS, RBM3, RCCD1, REV1, RFNG, RHOT2, RMND5B, RNF213, RNH1, ROMO1, RPL10, RPL13, RPL13A, RPL3, RPL38, RPL4, RPL9, RPP21, RPRD1A, RPS18, RPS2, RPS21, RPS27A, RPS3, RPS6KB2, RPS7, RPS9, RSRC2, RUSC1, RUVBL2, SAT2, SCYL1, SEC14L1, SETMAR, SFT2D1, SGSM2, SIRT7, SKIC2, SLC25A3, SLC26A6, SLC5A6, SMARCC2, SNAP23, SPAG5, SSR4, ST3GAL1, STAT2, STAT6, STX4, STXBP2, SUN1, SUN2, TAF1C, TCF25, TCF3, TCF4, TCIRG1, TECR, THOC6, THOP1, TIMM17B, TJAP1, TMEM147, TMX2, TRA2A, TRABD, TRNAU1AP, TRPT1, TTC31, TTLL3, UBA52, UBE2T, UBXN1, UBXN4, UNC93B1, URM1, VARS1, VCP, VPS13B, VPS16, VPS28, VPS51, VPS52, WDR46, WDR55, WDR74, WHR1, XAB2, YWHAB, ZBED11, ZCCHC8, ZFAND1, ZFC3H1, ZFYVE19, ZNF317, ZNF598, ZWINT
Column: 41598_2019_39591_MOESM4_ESM.xlsx-dSpliceType_RI-symbol
Caption: Table S3

Genes (800): AASDH, AASS, ABCA1, ABCA7, ABCB9, ABCC5, ABHD11, ABI1, ACACA, ACAD10, ACAP2, ACIN1, ACOX3, ACSF2, ACSS2, ACYP1, ADAM15, ADCK1, ADCY6, ADCY9, ADD1, ADGRE5, AFMID, AFTPH, AGAP1, AGBL5, AGO3, AHI1, AKAP9, AKIP1, AKT1, ALDH3A2, ALKBH6, AMBRA1, AMY2B, ANGEL2, ANKLE2, ANKMY1, ANKRD10, ANKRD11, ANKRD23, ANKRD36, ANKRD36C, ANKRD50, ANKS3, ANXA11, ANXA2, AP1G1, AP4B1, APLP2, APMAP, ARFGAP2, ARHGAP9, ARMC2, ARMC6, ARMCX6, ARNT, ARPC1B, ARRB1, ASAP1, ASB1, ASCC1, ASCC2, ATAT1, ATF2, ATG13, ATG16L1, ATG16L2, ATG4A, ATG4B, ATG5, ATOSA, ATP11C, ATP8A1, ATP9B, ATPAF2, ATR, B4GALT4, BABAM2, BAG6, BANP, BBS1, BBS9, BBX, BCL2L13, BIN3, BLOC1S6, BMAL1, BPNT1, BPTF, BRD10, BRD8, BRD9, BTBD3, BTN3A3, C1orf159, C5orf34, C8orf58, CACNA2D3, CALM2, CAMK2G, CAMSAP1, CAPRIN2, CARD8, CASK, CASP10, CBFA2T3, CBLL1, CBS, CCDC125, CCDC150, CCDC163, CCDC18, CCDC57, CCDC66, CCDC88A, CCNL2, CCNT1, CCNYL1, CD151, CD46, CD74, CDC42SE1, CDCA2, CDK10, CDK11A, CDK11B, CDK20, CENATAC, CENPK, CENPL, CENPO, CEP192, CEP295, CERT1, CHD2, CHEK2, CHTF18, CIBAR1, CLASP1, CLDN15, CLK4, CLTB, CLTC, CLTCL1, CNOT9, COBL, COMMD6, CORO1B, CPAP, CPNE7, CPSF6, CRAMP1, CSNK1E, CTNND1, CTSB, CWC25, CXXC1, CYP20A1, CYRIB, DBF4B, DCAF17, DCAF6, DCLRE1C, DCTN1, DCTN2, DCUN1D2, DDX27, DDX39A, DDX46, DDX49, DEAF1, DECR2, DENND4A, DERL2, DET1, DGLUCY, DHRS4, DHRS4L2, DHRS7B, DHX30, DIAPH1, DLG1, DLST, DNASE1, DNM1, DOC2A, DPM1, DPP9, DPY19L3, DRC8, DTNB, DTWD2, DTYMK, DYNC1LI2, DZIP3, EAF1, EAF2, ECT2, EED, EEF2KMT, EFCAB14, EFNA1, EIF2AK4, EIF3H, EIF4E, EIF5A, ELMOD3, ELOC, ENC1, ENDOV, ENKD1, ENTPD6, ENTR1, EOLA2, EPB41, EPG5, ERBIN, ESD, EXOC1, EXOC7, EXOG, EZH1, FAAP20, FAM13B, FAM149B1, FAM161A, FAM219B, FAM3A, FAM76B, FANCA, FANCI, FANCL, FAS, FBH1, FBXL12, FBXL20, FBXO38, FCGR2A, FEZ2, FGFR1, FGGY, FHOD1, FHOD3, FIGNL1, FKBP14, FLNB, FMNL1, FMR1, FNIP1, FUBP1, FYN, GAB1, GABPB2, GAPVD1, GATC, GDPD5, GIGYF2, GIN1, GIT1, GK, GMPR2, GNL2, GOLGA2, GOLGB1, GORASP1, GPAT4, GPATCH8, GPBP1, GPC2, GPHRB, GPS1, GRAP, GRB10, GRK3, GSDMB, GTF2H3, GTF2I, GTF2IRD2B, GTPBP10, GUCY1A1, GUK1, HDGF, HDHD2, HDLBP, HEATR6, HHAT, HMGN1, HNRNPA2B1, HNRNPC, HPS4, HPS5, HRAS, HSF4, HSP90B1, HUWE1, HYI, ICMT, IFFO1, IFI27L1, IFT122, IFT20, IFT46, IKBKB, IL17RC, IMPDH2, ING4, INVS, IQCK, IST1, ITPR1, ITSN1, JKAMP, KAT5, KCNAB2, KDM3A, KDM5B, KIF13A, KIF21B, KIF23, KLC1, KLC2, KNSTRN, KPNA1, KXD1, LAMB4, LARP4B, LETM2, LILRB2, LIN7B, LLGL2, LRR1, LRRC51, LRRFIP2, MACF1, MAGOHB, MALT1, MAN2A2, MAN2C1, MANBA, MAP2K4, MAP3K7, MAP4K3, MAPDA, MAPK12, MAPK9, MAPKBP1, MBNL3, MCCC1, MDM2, MDM4, MED15, MEF2C, METAP1, METTL1, METTL16, MIB2, MICA, MIER1, MIF4GD, MINDY2, MINDY3, MITD1, MKS1, MLH3, MLLT10, MLST8, MON2, MORF4L1, MORF4L2, MPPE1, MPRIP, MPV17, MRNIP, MROH1, MRPL11, MRPL52, MRPL55, MRPL9, MSH5, MTCL1, MTM1, MTMR1, MTO1, MTRR, MVD, MYB, MYCBP2, MYEF2, MYL6, MYO1B, MYO9B, NAA25, NADSYN1, NAGPA, NAP1L1, NAP1L4, NAPB, NARF, NARS2, NASP, NBEAL2, NBN, NBPF15, NBPF9, NCBP3, NDRG2, NDRG4, NDUFA3, NDUFAF5, NDUFAF6, NDUFS4, NEDD8-MDP1, NEIL1, NEK1, NF1, NFATC3, NFE2L1, NFKBID, NFRKB, NFYB, NHLRC3, NIPA1, NIPA2, NKAIN4, NLRC5, NLRP1, NMRAL1, NMT2, NOL8, NOP56, NPEPPS, NPHP4, NQO1, NR1H3, NR2C2, NR2C2AP, NSMCE4A, NT5C2, NT5C3A, NUMA1, NUMB, NUP42, NUSAP1, OCRL, ODF2L, ODR4, OPA1, ORAI2, PABPC1L, PACRGL, PAN3, PAOX, PAPOLG, PAQR6, PARD3, PARP15, PARP8, PCM1, PCSK7, PCYT2, PDE8A, PDK1, PDLIM2, PDLIM7, PDSS1, PELI3, PEX5, PGAP2, PGAP3, PGLS, PGM3, PGS1, PHACTR4, PHB1, PHF12, PHF20L1, PHF21A, PHLPP2, PHOSPHO2, PHTF1, PHTF2, PI4KB, PIGL, PIGX, PIMREG, PITPNM2, PKP4, PLA2G6, PLEKHA4, PLEKHM2, PLTP, PMS1, POLB, POLG, POLR3H, POMK, POMT1, PORCN, PPCDC, PPFIA1, PPFIBP1, PPIE, PPIH, PPIP5K1, PPIP5K2, PPM1M, PPP6R3, PRDM10, PRKAA1, PRKCQ, PRKRA, PRPF3, PRUNE1, PTBP1, PTBP2, PTDSS2, PTGES2, PTK2B, PTPA, PTPN4, PXN, R3HDM1, R3HDM2, RAB11FIP3, RAB5IF, RABGAP1L, RABL2A, RAD1, RAD17, RAD50, RAD51AP1, RAD51D, RALGDS, RALY, RANBP1, RANBP3, RASA4, RASGRP2, RB1CC1, RBM15, RBM25, RBM3, RBM39, RBMS2, RBPJ, RBSN, RCAN3, RCC1, RELCH, RETREG3, REV1, REV3L, RGS12, RHOH, RHOT1, RICTOR, RNF38, RNF41, RPAIN, RPL36A, RPN2, RPS15A, RPS18, RPS6KB2, RPS6KC1, RREB1, RTCA, RTN4, RUNX1, RXYLT1, SAE1, SAFB2, SAP30BP, SAP30L, SARS1, SCAF11, SCAPER, SCMH1, SEC14L2, SEC22C, SEC24B, SEC31A, SEC31B, SEC61A2, SEMA4A, SEMA4D, SEMA4F, SENP6, SEPTIN2, SERAC1, SERHL2, SH3YL1, SIDT1, SIDT2, SIPA1L1, SIRT2, SIRT7, SKP1, SLAIN1, SLC20A1, SLC25A14, SLC25A36, SLC27A1, SLC29A1, SLC2A8, SLC30A6, SLC35F6, SLC37A3, SLC38A9, SLC67A2, SLC7A6, SLMAP, SMAD5, SMAP1, SMARCC2, SMARCE1, SMC1A, SMIM29, SNF8, SNRNP48, SNRNP70, SNRPN, SNX14, SNX5, SOCS7, SON, SOS1, SP100, SPAG9, SPPL2A, SRPK1, SRPK2, SRRM1, SRSF11, SSH1, ST3GAL3, STAG2, STARD9, STAT5A, STAU1, STAU2, STIM2, STRN3, STXBP4, STYXL1, SUGP1, SUGP2, SUPT20H, SUSD1, SYNRG, SZT2, TAF1, TAF15, TAF1C, TANGO2, TARBP1, TASOR2, TBC1D1, TBC1D23, TBC1D5, TBCEL, TBL1XR1, TBL1Y, TCEANC2, TCF12, TCF25, TEC, TENT4B, TEP1, TEPSIN, TERF1, TEX264, THAP6, THOC1, TIA1, TIAL1, TIMM17B, TLK2, TMC6, TMCC1, TMEM116, TMEM161B, TMEM175, TMEM214, TMEM218, TMEM237, TMEM25, TMEM260, TMEM263, TMEM53, TMEM62, TMX3, TNFRSF8, TNIP2, TNK2, TNRC6B, TNRC6C, TOM1L2, TOMM20, TOMM40L, TOP3B, TOP6BL, TP53I11, TRA2A, TRAPPC13, TRAPPC6B, TRDMT1, TRIM16, TRIM33, TRIT1, TRNAU1AP, TSC2, TSEN2, TSPAN4, TTBK2, TTC3, TTC7A, TTC8, TTLL3, TTLL5, TXNRD1, UBE2G2, UBE2J2, UBE3B, UBP1, UBXN11, UGGT1, ULK3, UMPS, UPF3B, UQCC1, UQCRC2, USP10, USP15, USP30, USP33, USP35, USP39, USP42, USP45, UTP6, UTY, VAPA, VAPB, VEGFA, VEZT, VILL, VKORC1, VLDLR, VPS51, WAC, WASF1, XAF1, YARS1, YIF1A, YME1L1, YWHAB, YY1AP1, ZCCHC10, ZCCHC17, ZDHHC20, ZFPM1, ZFYVE21, ZKSCAN8, ZMYM2, ZNF10, ZNF107, ZNF138, ZNF142, ZNF182, ZNF185, ZNF195, ZNF2, ZNF213, ZNF266, ZNF317, ZNF343, ZNF384, ZNF419, ZNF468, ZNF506, ZNF519, ZNF559-ZNF177, ZNF561, ZNF562, ZNF606, ZNF619, ZNF655, ZNF671, ZNF707, ZNF714, ZNF721, ZNF75A, ZNF780A, ZNF789, ZNF821, ZNF875, ZNG1B, ZSCAN32
Column: 41598_2019_39591_MOESM4_ESM.xlsx-dSpliceType_SE-geneName; 41598_2019_39591_MOESM4_ESM.xlsx-dSpliceType_SE-SE
Caption: Table S3

Genes (801): AASDH, AASS, ABCA1, ABCA7, ABCB9, ABCC5, ABHD11, ABI1, ACACA, ACAD10, ACAP2, ACIN1, ACOX3, ACSF2, ACSS2, ACYP1, ADAM15, ADCK1, ADCY6, ADCY9, ADD1, ADGRE5, AFMID, AFTPH, AGAP1, AGBL5, AGO3, AHI1, AKAP9, AKIP1, AKT1, ALDH3A2, ALKBH6, AMBRA1, AMY2B, ANGEL2, ANKLE2, ANKMY1, ANKRD10, ANKRD11, ANKRD23, ANKRD36, ANKRD36C, ANKRD50, ANKS3, ANXA11, ANXA2, AP1G1, AP4B1, APLP2, APMAP, ARFGAP2, ARHGAP9, ARMC2, ARMC6, ARMCX6, ARNT, ARPC1B, ARRB1, ASAP1, ASB1, ASCC1, ASCC2, ATAT1, ATF2, ATG13, ATG16L1, ATG16L2, ATG4A, ATG4B, ATG5, ATOSA, ATP11C, ATP8A1, ATP9B, ATPAF2, ATR, B4GALT4, BABAM2, BAG6, BANP, BBS1, BBS9, BBX, BCL2L13, BIN3, BLOC1S6, BMAL1, BPNT1, BPTF, BRD10, BRD8, BRD9, BTBD3, BTN3A3, C1orf159, C5orf34, C8orf58, CACNA2D3, CALM2, CAMK2G, CAMSAP1, CAPRIN2, CARD8, CASK, CASP10, CBFA2T3, CBLL1, CBS, CCDC125, CCDC150, CCDC163, CCDC18, CCDC57, CCDC66, CCDC88A, CCNL2, CCNT1, CCNYL1, CD151, CD46, CD74, CDC42SE1, CDCA2, CDK10, CDK11A, CDK11B, CDK20, CENATAC, CENPK, CENPL, CENPO, CEP192, CEP295, CERT1, CHD2, CHEK2, CHTF18, CIBAR1, CLASP1, CLDN15, CLK4, CLTB, CLTC, CLTCL1, CNOT9, COBL, COMMD6, CORO1B, CPAP, CPNE7, CPSF6, CRAMP1, CSNK1E, CTNND1, CTSB, CWC25, CXXC1, CYP20A1, CYRIB, DBF4B, DCAF17, DCAF6, DCLRE1C, DCTN1, DCTN2, DCUN1D2, DDX27, DDX39A, DDX46, DDX49, DEAF1, DECR2, DENND4A, DERL2, DET1, DGLUCY, DHRS4, DHRS4L2, DHRS7B, DHX30, DIAPH1, DLG1, DLST, DNASE1, DNM1, DOC2A, DPM1, DPP9, DPY19L3, DRC8, DTNB, DTWD2, DTYMK, DYNC1LI2, DZIP3, EAF1, EAF2, ECT2, EED, EEF2KMT, EFCAB14, EFNA1, EIF2AK4, EIF3H, EIF4E, EIF5A, ELMOD3, ELOC, ENC1, ENDOV, ENKD1, ENTPD6, ENTR1, EOLA2, EPB41, EPG5, ERBIN, ESD, EXOC1, EXOC7, EXOG, EZH1, FAAP20, FAM13B, FAM149B1, FAM161A, FAM219B, FAM3A, FAM76B, FANCA, FANCI, FANCL, FAS, FBH1, FBXL12, FBXL20, FBXO38, FCGR2A, FEZ2, FGFR1, FGGY, FHOD1, FHOD3, FIGNL1, FKBP14, FLNB, FMNL1, FMR1, FNIP1, FUBP1, FYN, GAB1, GABPB2, GAPVD1, GATC, GDPD5, GIGYF2, GIN1, GIT1, GK, GMPR2, GNL2, GOLGA2, GOLGB1, GORASP1, GPAT4, GPATCH8, GPBP1, GPC2, GPHRB, GPS1, GRAP, GRB10, GRK3, GSDMB, GTF2H3, GTF2I, GTF2IRD2B, GTPBP10, GUCY1A1, GUK1, HDGF, HDHD2, HDLBP, HEATR6, HHAT, HMGN1, HNRNPA2B1, HNRNPC, HPS4, HPS5, HRAS, HSF4, HSP90B1, HUWE1, HYI, ICMT, IFFO1, IFI27L1, IFT122, IFT20, IFT46, IKBKB, IL17RC, IMPDH2, ING4, INVS, IQCK, IST1, ITPR1, ITSN1, JKAMP, KAT5, KCNAB2, KDM3A, KDM5B, KIF13A, KIF21B, KIF23, KLC1, KLC2, KNSTRN, KPNA1, KXD1, LAMB4, LARP4B, LETM2, LILRB2, LIN7B, LLGL2, LRR1, LRRFIP2, LRTOMT, MACF1, MAGOHB, MALT1, MAN2A2, MAN2C1, MANBA, MAP2K4, MAP3K7, MAP4K3, MAPDA, MAPK12, MAPK9, MAPKBP1, MBNL3, MCCC1, MDM2, MDM4, MED15, MEF2C, METAP1, METTL1, METTL16, MIB2, MICA, MICOS10-NBL1, MIER1, MIF4GD, MINDY2, MINDY3, MITD1, MKS1, MLH3, MLLT10, MLST8, MON2, MORF4L1, MORF4L2, MPPE1, MPRIP, MPV17, MRNIP, MROH1, MRPL11, MRPL52, MRPL55, MRPL9, MSH5, MTCL1, MTM1, MTMR1, MTO1, MTRR, MVD, MYB, MYCBP2, MYEF2, MYL6, MYO1B, MYO9B, NAA25, NADSYN1, NAGPA, NAP1L1, NAP1L4, NAPB, NARF, NARS2, NASP, NBEAL2, NBN, NBPF15, NBPF9, NCBP3, NDRG2, NDRG4, NDUFA3, NDUFAF5, NDUFAF6, NDUFS4, NEDD8-MDP1, NEIL1, NEK1, NF1, NFATC3, NFE2L1, NFKBID, NFRKB, NFYB, NHLRC3, NIPA1, NIPA2, NKAIN4, NLRC5, NLRP1, NMRAL1, NMT2, NOL8, NOP56, NPEPPS, NPHP4, NQO1, NR1H3, NR2C2, NR2C2AP, NSMCE4A, NT5C2, NT5C3A, NUMA1, NUMB, NUP42, NUSAP1, OCRL, ODF2L, ODR4, OPA1, ORAI2, PABPC1L, PACRGL, PAN3, PAOX, PAPOLG, PAQR6, PARD3, PARP15, PARP8, PCM1, PCSK7, PCYT2, PDE8A, PDK1, PDLIM2, PDLIM7, PDSS1, PELI3, PEX5, PGAP2, PGAP3, PGLS, PGM3, PGS1, PHACTR4, PHB1, PHF12, PHF20L1, PHF21A, PHLPP2, PHOSPHO2, PHTF1, PHTF2, PI4KB, PIGL, PIGX, PIMREG, PITPNM2, PKP4, PLA2G6, PLEKHA4, PLEKHM2, PLTP, PMS1, POLB, POLG, POLR3H, POMK, POMT1, PORCN, PPCDC, PPFIA1, PPFIBP1, PPIE, PPIH, PPIP5K1, PPIP5K2, PPM1M, PPP6R3, PRDM10, PRKAA1, PRKCQ, PRKRA, PRPF3, PRRC2B, PRUNE1, PTBP1, PTBP2, PTDSS2, PTGES2, PTK2B, PTPA, PTPN4, PXN, R3HDM1, R3HDM2, RAB11FIP3, RAB5IF, RABGAP1L, RABL2A, RAD1, RAD17, RAD50, RAD51AP1, RAD51D, RALGDS, RALY, RANBP1, RANBP3, RASA4, RASGRP2, RB1CC1, RBM15, RBM25, RBM3, RBM39, RBMS2, RBPJ, RBSN, RCAN3, RCC1, RELCH, RETREG3, REV1, REV3L, RGS12, RGS5, RHOH, RHOT1, RICTOR, RNF38, RNF41, RPAIN, RPL36A, RPN2, RPS15A, RPS18, RPS6KB2, RPS6KC1, RREB1, RTCA, RTN4, RUNX1, RXYLT1, SAE1, SAFB2, SAP30BP, SAP30L, SCAF11, SCAPER, SCMH1, SEC14L2, SEC22C, SEC24B, SEC31A, SEC31B, SEC61A2, SEMA4A, SEMA4D, SEMA4F, SENP6, SERAC1, SERHL2, SH3YL1, SIDT1, SIDT2, SIPA1L1, SIRT2, SIRT7, SKP1, SLAIN1, SLC20A1, SLC25A14, SLC25A36, SLC27A1, SLC29A1, SLC2A8, SLC30A6, SLC35F6, SLC37A3, SLC38A9, SLC67A2, SLC7A6, SLMAP, SMAD5, SMAP1, SMARCC2, SMARCE1, SMC1A, SMIM29, SNF8, SNRNP48, SNRNP70, SNRPN, SNX14, SNX5, SOCS7, SON, SOS1, SP100, SPAG9, SPPL2A, SRPK1, SRPK2, SRRM1, SRSF11, SSH1, ST3GAL3, STAG2, STARD9, STAT5A, STAU1, STAU2, STIM2, STRN3, STXBP4, STYXL1, SUGP1, SUGP2, SUPT20H, SUSD1, SYNRG, SZT2, TAF1, TAF15, TAF1C, TANGO2, TARBP1, TASOR2, TBC1D1, TBC1D23, TBC1D5, TBCEL, TBL1XR1, TBL1Y, TCEANC2, TCF12, TCF25, TEC, TENT4B, TEP1, TEPSIN, TERF1, TEX264, THAP6, THOC1, TIA1, TIAL1, TIMM17B, TLK2, TMC6, TMCC1, TMEM116, TMEM161B, TMEM175, TMEM214, TMEM218, TMEM237, TMEM25, TMEM260, TMEM263, TMEM53, TMEM62, TMX3, TNFRSF8, TNIP2, TNK2, TNRC6B, TNRC6C, TOM1L2, TOMM20, TOMM40L, TOP3B, TOP6BL, TP53I11, TRA2A, TRAPPC13, TRAPPC6B, TRDMT1, TRIM16, TRIM33, TRIT1, TRNAU1AP, TSC2, TSEN2, TSPAN4, TTBK2, TTC3, TTC7A, TTC8, TTLL3, TTLL5, TXNRD1, UBE2G2, UBE2J2, UBE3B, UBP1, UBXN11, UGGT1, ULK3, UMPS, UPF3B, UQCC1, UQCRC2, USP10, USP15, USP30, USP33, USP35, USP39, USP42, USP45, UTP6, UTY, VAPA, VAPB, VEGFA, VEZT, VILL, VKORC1, VLDLR, VPS51, WAC, WASF1, XAF1, YARS1, YIF1A, YME1L1, YWHAB, YY1AP1, ZCCHC10, ZCCHC17, ZDHHC20, ZFPM1, ZFYVE21, ZKSCAN8, ZMYM2, ZNF10, ZNF107, ZNF138, ZNF142, ZNF182, ZNF185, ZNF195, ZNF2, ZNF213, ZNF266, ZNF317, ZNF343, ZNF384, ZNF419, ZNF468, ZNF506, ZNF519, ZNF559-ZNF177, ZNF561, ZNF562, ZNF606, ZNF619, ZNF655, ZNF671, ZNF707, ZNF714, ZNF721, ZNF75A, ZNF780A, ZNF789, ZNF821, ZNF875, ZNG1B, ZSCAN32
Column: 41598_2019_39591_MOESM4_ESM.xlsx-dSpliceType_SE-symbol
Caption: Table S3

Genes (250): ABCB4, ACAD11, ACOT8, ACSF3, ADCK5, AGTPBP1, ALKBH8, ALPK1, ANKHD1, ANKRD42, AP2S1, ARFGAP2, ARPC1B, ARRB2, ATG16L2, ATP5PO, ATXN2L, ATXN7L3, AUP1, AURKB, BEND5, BTN3A1, CAMTA2, CAPN3, CCS, CDC27, CDK10, CELF2, CHERP, CHTF18, CLASRP, COMT, COPS3, CRTC2, CSE1L, CSF2RB, DDX39B, DDX41, DDX42, DDX56, DHDDS, DLST, DNAJC10, DUS4L, DVL2, EHMT1, EIF4A2, EME1, EPG5, ERCC3, ERGIC3, ERMARD, ESYT1, EXOSC10, EXOSC9, FAM111A, FAM161A, FAM24B, FBXO21, FBXW2, FCSK, FKBP1B, FKBP8, FOXRED1, GALNT14, GATD1, GIT2, GMEB1, GMPPA, GPAA1, GPS1, GTF2IRD1, HAUS4, HAX1, HDAC10, HDAC7, HDDC3, HLTF, HMGN1, HSP90AB1, HTT, IMMT, IMPDH1, ITCH, KANK2, KDM1A, KLC2, KYAT1, LARP4, LETMD1, LRRC45, MAN2A2, MAP2K7, MAPK9, MARK3, MATR3, MED24, MED6, METTL5, MIB2, MLST8, MPDU1, MPPE1, MPV17, MRPL22, MTFP1, MTFR1L, MUTYH, NACA, NAP1L4, NASP, NCKIPSD, NDUFAF6, NEURL4, NKIRAS2, NME6, NOP56, NPC1, NSMCE2, NUP62, OFD1, OSGEP, OXNAD1, PARPBP, PCBP2, PCYT2, PDAP1, PDSS1, PGS1, PHF1, PHF20L1, PHTF1, PIK3CD, PILRB, POLD1, POLG, PPHLN1, PPIP5K1, PPP1R21, PROSER3, PRUNE1, PRXL2B, PSMA6, PSMC5, PSME2, PTBP1, PUM1, PXN, QARS1, RAD9A, RBM33, RBM6, REXO1, RIC8A, RIOK1, RNF10, RNF111, RNF126, RNF216, RNH1, RPL15, RPL22L1, RPL27A, RPS15, RPS15A, RTCA, RXRB, SART3, SDAD1, SEPTIN2, SEPTIN6, SERBP1, SERF2, SHKBP1, SHMT2, SKIC2, SKIC8, SLC25A39, SLC35H1, SMG7, SNRPN, SNX5, SREK1, SSBP2, ST7L, STAU1, STAU2, STRN4, STX4, SYNE2, TAF1C, TBC1D17, TCF20, TCF7L2, TECR, TELO2, TFDP1, THOC1, THOC2, TIAL1, TMEM127, TMEM175, TMEM214, TMEM218, TNIP1, TNK2, TNRC6A, TOE1, TP53I13, TPGS2, TPT1, TRAF7, TRAPPC14, TRAPPC3, TRIM33, TRIM37, TRIM8, TRIT1, TSLIG1, TSPAN14, TTC31, TUBGCP4, TUT4, U2AF1L4, UROD, USP19, USP39, UXS1, VEZT, WASHC4, WDR90, WHAMM, WRAP53, WSB1, XRCC3, YY1AP1, ZDHHC16, ZFYVE27, ZGPAT, ZNF124, ZNF160, ZNF280D, ZNF518A, ZNF557, ZNF561, ZNF655, ZNF692, ZNF76, ZSCAN32, ZSWIM8
Column: 41598_2019_39591_MOESM4_ESM.xlsx-dSpliceType_A3SS-geneName; 41598_2019_39591_MOESM4_ESM.xlsx-dSpliceType_A3SS-A3SS
Caption: Table S3

Genes (249): ABCB4, ACAD11, ACOT8, ACSF3, ADCK5, AGTPBP1, ALKBH8, ALPK1, ANKHD1, ANKRD42, AP2S1, ARFGAP2, ARPC1B, ARRB2, ATG16L2, ATP5PO, ATXN2L, ATXN7L3, AUP1, AURKB, BEND5, BTN3A1, CAMTA2, CAPN3, CCS, CDC27, CDK10, CELF2, CHERP, CHTF18, CLASRP, COMT, COPS3, CRTC2, CSE1L, CSF2RB, DDX39B, DDX41, DDX42, DDX56, DHDDS, DLST, DNAJC10, DUS4L, DVL2, EHMT1, EIF4A2, EME1, EPG5, ERCC3, ERGIC3, ERMARD, ESYT1, EXOSC10, EXOSC9, FAM111A, FAM161A, FAM24B, FBXO21, FBXW2, FCSK, FKBP1B, FKBP8, FOXRED1, GALNT14, GATD1, GIT2, GMEB1, GMPPA, GPAA1, GPS1, GTF2IRD1, HAUS4, HAX1, HDAC10, HDAC7, HDDC3, HLTF, HMGN1, HSP90AB1, HTT, IMMT, IMPDH1, ITCH, KANK2, KDM1A, KLC2, KYAT1, LARP4, LETMD1, LRRC45, MAN2A2, MAP2K7, MAPK9, MARK3, MATR3, MED24, MED6, METTL5, MIB2, MLST8, MPDU1, MPPE1, MPV17, MRPL22, MTFP1, MTFR1L, MUTYH, NACA, NAP1L4, NASP, NCKIPSD, NDUFAF6, NEURL4, NKIRAS2, NME6, NOP56, NPC1, NSMCE2, NUP62, OFD1, OSGEP, OXNAD1, PARPBP, PCBP2, PCYT2, PDAP1, PDSS1, PGS1, PHF1, PHF20L1, PHTF1, PIK3CD, PILRB, POLD1, POLG, PPHLN1, PPIP5K1, PPP1R21, PROSER3, PRUNE1, PRXL2B, PSMA6, PSMC5, PSME2, PTBP1, PUM1, PXN, RAD9A, RBM33, RBM6, REXO1, RIC8A, RIOK1, RNF10, RNF111, RNF126, RNF216, RNH1, RPL15, RPL22L1, RPL27A, RPS15, RPS15A, RTCA, RXRB, SART3, SDAD1, SEPTIN6, SERBP1, SERF2, SHKBP1, SHMT2, SKIC2, SKIC8, SLC25A39, SLC35H1, SMG7, SNRPN, SNX5, SREK1, SSBP2, ST7L, STAU1, STAU2, STRN4, STX4, SYNE2, TAF1C, TBC1D17, TBC1D7, TCF20, TCF7L2, TECR, TELO2, TFDP1, THOC1, THOC2, TIAL1, TMEM127, TMEM175, TMEM214, TMEM218, TNIP1, TNK2, TNRC6A, TOE1, TP53I13, TPGS2, TPT1, TRAF7, TRAPPC14, TRAPPC3, TRIM33, TRIM37, TRIM8, TRIT1, TSLIG1, TSPAN14, TTC31, TUBGCP4, TUT4, U2AF1L4, UROD, USP19, USP39, UXS1, VEZT, WASHC4, WDR90, WHAMM, WRAP53, WSB1, XRCC3, YY1AP1, ZDHHC16, ZFYVE27, ZGPAT, ZNF124, ZNF160, ZNF280D, ZNF518A, ZNF557, ZNF561, ZNF655, ZNF692, ZNF76, ZSCAN32, ZSWIM8
Column: 41598_2019_39591_MOESM4_ESM.xlsx-dSpliceType_A3SS-symbol
Caption: Table S3

Paper: PMC6390101 (part 4 of 6)
